Paper: PMC4419785
Gene lists read by software from the paper's tables and supplementary files (Rummagene). Names were converted to human gene symbols, whatever the organism studied; row order is not kept.

Column: supp_evv012_Supplimentary_tables.docx-0-Gene
Caption: Supplementary Data
Genes (8): ADORA2A, ALDOB, CAMKK2, HTR1A, IL6ST, P2RX7, SLC6A2, SPECC1L

Column: supp_evv012_Supplimentary_tables.docx-7-Symbol
Caption: Supplementary Data
Genes (21): ADGRA1, ALPK3, C12orf57, CXCL16, DMD, GDPD4, IL17RC, KIAA0319, NEK5, OBSCN, OR1E2, PRDM2, SGSH, TACC2, TAS2R20, TBC1D8B, TCF7, TET2, TMCO1, TRIOBP, ZNF780B
